Gene lists read by software from the paper's tables and supplementary files (Rummagene). Names were converted to human gene symbols, whatever the organism studied; row order is not kept.

Genes (25): ADH1B, AEBP1, ALDH1A1, APOA4, C8B, CKB, COL2A1, F10, F2, FKBP3, FN1, IGFALS, IGFBP5, MDH1, PEBP1, RAB23, SELENBP1, SERPINA10, SERPINA4, SERPINA5, SERPIND1, SPP1, TUBB, TUBB4B, VTN
Column: main.nxml--Gene_Symbol
Caption: (F10, F2, VTN, SERPIND1, and FN1) were dually expressed in both hVICs and VAHC (**Table 2**)  Top 30 Proteins Expressed in Valve Tissue and in CellsLowF10IGFBP5F2SERPINA5AEBP1SELENBP1ALDH1A1ADH1BCKBSERPINA10A0A087WWT3PGAM1;LOC643576SPP1LOC100294156C8BFKBP3P02765VTNMDH1IGFALSPEBP1ADIRF;C10orf116SERPINA4TUBB4BRAB23COL2A1APOA4SERPIND1FN1TUBB

Paper: PMC7838057
